Paper: PMC10897000
Source: Rummagene, which extracts columns of genes from supplementary tables. Genes are given as human symbols even where the study used another organism, and not in the table's order.

Column: DataSheet_1.xlsx-Sup_Tables_S8-Unnamed_0
Genes (46): TICAM1 STAT1 IRF7 AGTR1 TBK1 MBTPS1 OAS3 KEAP1 RELA ARL6IP6 ISG15 MAS1 RBX1 NFKB1 CUL3 FADD JUN STAT2 TBP FOSL1 AGTR2 TCF12 FOS HMOX1 CASP7 TLR7 ATF4 BAX TLR9 AHR JUND LNPEP BACH1 TP53 OAS1 SMAD1 IKBKE IRF9 ALG5 IRF3 OAS2 AKT1 IFIH1 EGFR STAT3 ATF6

Column: DataSheet_1.xlsx-S9-gene
Genes (79): APOB LTA KDR CCND1 TGFB1 IGFBP3 SCARB1 IMPDH1 BDKRB2 EDNRA AHR DRD2 PTGS2 TOMM40 IMPDH2 VDR F10 ITGA2 ADRB2 GGCX NCOA1 TLR3 ABCC1 RYR1 NR1I2 NR1I3 FGFR4 EGFR ATM OPRM1 TLR4 COMT RRM2 BCL2 POLG FCGR2A ITGB3 ADA AGTR1 FLT4 BDNF SERPINE1 GLA CDA ABCC4 SERPINC1 TYMS PRCP UMPS BRAF GRIN2B APOE ERBB2 PPARG AMPD1 SERPINA5 ABCG2 VEGFA NR3C1 F2 EDN1 F7 SOD2 TNF HIF1A DCTD DCK F5 LPL HNF4A P2RY12 ITPA CASP7 C5 ATIC GSTP1 CMPK1 RRM1 IKBKE

Column: DataSheet_2.pdf-1-A549_only
Genes (7): THAP11 NFYB E2F4 ZBTB7A AR SREBF1 IRF3

Column: DataSheet_2.pdf-1-Common
Genes (7): TEAD1 MYC ZNF263 MXI1 KLF9 MAX MEF2A

Column: DataSheet_2.pdf-1-NHBE_only
Genes (7): MAZ KLF5 E2F6 TBP ATF3 FOXP1 E2F1

Column: DataSheet_2.pdf-1-TFs_present_in_C19DMap
Genes (7): NFKB1 KLF6 RELA ESR1 TP53 FOS STAT1

Column: DataSheet_2.pdf-1-C19DMap_pathways
Genes (7): REL FOSL1 PPARA RBPJ CEBPB IRF9 STAT2

Column: DataSheet_2.pdf-1-Unnamed_0
Genes (7): TCF12 TP53 IRF3 FOS BACH1 TBP STAT1

Column: DataSheet_2.pdf-2-Unnamed_0
Genes (11): SP1 MYCN SNAPC4 BACH1 FOXO3 KLF13 EBF1 RUNX2 ZEB2 CREB3L1 THAP1

Column: DataSheet_2.pdf-2-Unnamed_1
Genes (11): FOXP2 ZNF143 ZBED1 HBP1 ARID2 YY1 CUX1 BCL6 MBD1 NRF1 PRDM14

Column: DataSheet_2.pdf-2-Unnamed_2
Genes (10): TFDP1 ZFX GABPA NR2C2 SIX5 HIF1A TCF12 SP2 MYBL2 TEAD4

Column: DataSheet_2.pdf-2-Unnamed_5
Genes (6): IRF9 STAT2 JUN RELA FOSL1 NFKB1

Column: DataSheet_2.pdf-5-ATP6V0C
Genes (12): ISG15 OAS3 XAF1 IFI44L IFIT1 IFITM1 OAS1 SAMD9 EPSTI1 TAOK1 MX2 OAS2

Column: DataSheet_2.pdf-5-MX1
Genes (12): IFI6 CCL2 IFIT2 RSAD2 GBP1 IFIT3 IFI44 SRGN MT-ATP8 STAT1 NME2 IRF7

Column: DataSheet_2.pdf-13-MAPK11
Genes (16): ATF4 TP53 MBTPS1 RBX1 IRF3 TBK1 JUND AHR SMAD1 ATF6 MAS1 FOSL1 IKBKE TLR9 STAT3 TICAM1

Column: DataSheet_2.pdf-13-STAT1
Genes (17): JUN TBP OAS3 OAS1 NFKB1 TLR7 IRF7 RELA IFNB1 OAS2 STAT2 TCF12 FOS IFIH1 BACH1 BAX IRF9

Column: DataSheet_2.pdf-13-TREML4
Genes (11): EGFR AKT1 KEAP1 TBK1 FADD CUL3 ARL6IP6 ALG5 CASP7 LNPEP HMOX1

Column: DataSheet_2.pdf-23-Protein_Gene
Genes (11): RBX1 ISG15 OAS1 ATF4 HMOX1 TREML4 ATF6 STAT2 TCF12 OAS2 OAS3
